Source: Rummagene, which extracts columns of genes from supplementary tables. Genes are given as human symbols even where the study used another organism, and not in the table's order.

Genes (7): A4GALT, CS, ENO1, FBXO3, H6PD, PDC, PDK1
Column: 41598_2025_1372_MOESM3_ESM.docx-0-Gene_name

Paper: PMC12092694
